Gene lists read by software from the paper's tables and supplementary files (Rummagene). Names were converted to human gene symbols, whatever the organism studied; row order is not kept.

Genes (8): CTSA DNAJB9 FST IGFBP1 IL12RB1 IL6R RSPO3 SHBG
Column: 12933_2024_Article_2222.nxml-Table_2-Protein

Genes (14): CTSA DNAJB9 FLT4 FST GSTA1 IGFBP1 IL12RB1 IL6R IL6ST PNLIPRP1 PPY RGMB RSPO3 SIRT2
Column: 12933_2024_2222_MOESM1_ESM.xlsx-Table_S1-MR_results-Table_S1_MR_results_for_circulating_proteins_and_outcomes; 12933_2024_2222_MOESM1_ESM.xlsx-Table_S3-coloc-Table_S3_Colocalization_results_for_outcomes_associated_proteions; 12933_2024_2222_MOESM1_ESM.xlsx-Table_S8-Table_S8_Identification_of_druggable_targets

Genes (43): ANGPTL3 APOB ATP2A3 B2M C1S CFB CFHR1 CHST1 CNTN2 CREB3L4 CTSA DNAJB9 FST HBEGF HGFAC HS6ST1 ICAM1 IGFBP1 IL12RB1 IL6R KITLG LCT LILRA3 LILRA5 LILRB2 LPA LYZ MAP2K4 NQO1 PPP2R3A PSD QSOX2 RSPO3 SEMA3C SEMA3G SERPINF2 SLC5A8 SPATA20 SULF2 TIE1 TPPP2 TXNDC12 VCAM1
Column: 12933_2024_2222_MOESM1_ESM.xlsx-Table_S5-Table_S5_Significant_MR_results_of_proteome_and_risk_factors

Genes (7): CTSA DNAJB9 FST IGFBP1 IL12RB1 IL6R RSPO3
Column: 12933_2024_2222_MOESM1_ESM.xlsx-Table_S6-Unnamed_1

Paper: PMC11016216
